Paper: PMC3896818
Gene lists read by software from the paper's tables and supplementary files (Rummagene). Names were converted to human gene symbols, whatever the organism studied; row order is not kept.

Column: fncel-08-00005.nxml--Gene
Caption: Table **1**  OMR genes implicated in schizophreniaANK3CLDN11CNPCNTNAP2DISC1ERBB3ERBB4MAGMALMBPMOBPMOGNFASCNRCAMNRG1OLIG2PLP1PMP22PTPRZ1QKIRTN4RSOX10CNTN2TF
Genes (24): MOG, NFASC, MAL, MOBP, CLDN11, MBP, PLP1, ERBB4, ERBB3, TF, OLIG2, NRCAM, ANK3, MAG, CNTNAP2, PMP22, NRG1, CNTN2, CNP, DISC1, SOX10, RTN4R, PTPRZ1, QKI
